Paper: PMC7131892 (part 144 of 222)
Gene lists read by software from the paper's tables and supplementary files (Rummagene). Names were converted to human gene symbols, whatever the organism studied; row order is not kept.

Column: NIHMS1554664-supplement-Sup_DataSet_4.xlsx-GO_PD_AB-Unnamed_184
Genes (23): ADRB2, APBB1, AQP1, CHD7, CIBAR1, DENND1A, DYRK1A, ERLIN2, FES, HESX1, HTRA4, ISG20L2, KLF4, LONRF1, MARCHF5, MYD88, MYO1G, PAIP1, PIP4P2, PLCG2, SLIT2, SNCA, YEATS4

Column: NIHMS1554664-supplement-Sup_DataSet_4.xlsx-GO_PD_AB-Unnamed_185
Genes (23): AHSG, CCAR2, CDK5R2, DAB2IP, DYNLT4, FOXO1, GNA13, HBB, HP1BP3, IL10, ILK, INO80E, LIMS1, MAFK, MYD88, PPM1J, RHOD, SFRP2, TARS2, TIPE3, TRIM11, WWP2, ZC3H12A

Column: NIHMS1554664-supplement-Sup_DataSet_4.xlsx-GO_PD_AB-Unnamed_186
Genes (22): ABTB3, AIDA, BAP1, CERKL, CIART, GYPC, NDEL1, ONECUT1, OTUD3, PAPSS2, PTEN, PXYLP1, REP15, SH3RF1, SIN3B, SMARCC1, SMURF1, SNCA, TEK, TLR4, TNFAIP8, TPRKB

Column: NIHMS1554664-supplement-Sup_DataSet_4.xlsx-GO_PD_AB-Unnamed_187
Genes (23): AGRP, ANGEL2, CACUL1, CATSPER4, CCN3, DZIP3, ELOC, FOXB1, HBG1, IQGAP2, KLF2, OTUD7A, PBRM1, PCLO, PIM1, PLEKHG1, PPEF2, SLC5A8, SPINK7, STX3, TMEM9B, UBB, ZC3H8

Column: NIHMS1554664-supplement-Sup_DataSet_4.xlsx-GO_PD_AB-Unnamed_188
Genes (22): ARAP1, BOK, CCDC50, CHRNB2, DIS3L2, FOS, ID4, IFNA7, IL33, KIF19, LEP, PPP2R2B, RABGEF1, RIPK1, RNF168, SMARCA4, STIM1, TBC1D15, TLK2, TNFAIP8, UBA52, USP38

Column: NIHMS1554664-supplement-Sup_DataSet_4.xlsx-GO_PD_AB-Unnamed_189
Genes (22): ATOH1, CCL21, CDKN2A, CIT, CLVS1, DHX36, FBXL18, H2AZ1, HBD, KDM4B, LYAR, MAPT, PDE6D, PRKAA2, PRRT2, SMAD1, SPINK7, TLR2, UBASH3B, UBE2V1, USP50, WDR5

Column: NIHMS1554664-supplement-Sup_DataSet_4.xlsx-GO_PD_AB-Unnamed_190
Genes (22): ARRB1, CDKN2B, CRB2, DUSP2, GABRB1, GNG12, HAT1, HMGB1, HTRA3, IFNA14, MAGEL2, NHP2, PKN1, PNOC, RNF20, SLC37A4, SMCR8, SNX18, UCHL1, USP47, WDR5B, WDR82

Column: NIHMS1554664-supplement-Sup_DataSet_4.xlsx-GO_PD_AB-Unnamed_191
Genes (21): ALAD, CDK1, CDKAL1, CDKN2A, CGAS, CHRM1, CREBZF, HNRNPA0, IFNA13, INO80, MED7, NOXO1, OPTN, PDGFD, POFUT3, PROK2, PTPDC1, THBS1, TMEM150B, TOPORS, USP25

Column: NIHMS1554664-supplement-Sup_DataSet_4.xlsx-GO_PD_AB-Unnamed_192
Genes (21): ADAM10, ADORA1, BACH1, CEP290, CRB2, DAB1, EYA3, GPRIN1, ICE2, IFNA17, LRG1, MAP2K5, NF1, PREX1, RAD21, RAP2B, RARS2, RNF20, SERPING1, UBB, WDR6

Column: NIHMS1554664-supplement-Sup_DataSet_4.xlsx-GO_PD_AB-Unnamed_193
Genes (21): ANXA6, CDC25C, CHST11, CSE1L, CYP19A1, CYP1B1, FBXO45, GPER1, GPR135, IFNA4, IFT54, LRRC4C, MBD4, MEIOC, NFRKB, NPY5R, POLR2K, RAC3, RRAGA, SERPINH1, SH3RF2

Column: NIHMS1554664-supplement-Sup_DataSet_4.xlsx-GO_PD_AB-Unnamed_194
Genes (21): BAG4, CARTPT, CNTNAP2, DCTN1, EMILIN1, G3BP2, GDPD5, HBB, MYOD1, PDE3A, PSAP, SCGB1A1, SMAD1, SPINT4, SVEP1, TBK1, UBE2L6, UTP23, XPO5, YOD1, ZNF804A

Column: NIHMS1554664-supplement-Sup_DataSet_4.xlsx-GO_PD_AB-Unnamed_195
Genes (21): ANXA2, ANXA3, ASH2L, ATP6V0A2, BNIP3, CH25H, CRIM1, CSF2, DUSP23, EREG, KIF5B, LYN, NSD1, REXO4, RNF111, SERPING1, TMEM231, TNFRSF14, UNC13B, USP32, WFIKKN2

Column: NIHMS1554664-supplement-Sup_DataSet_4.xlsx-GO_PD_AB-Unnamed_196
Genes (20): APBB1, CCDC183, CDK5R1, CDK5R2, GDF9, GGA3, GRK5, GTF3C5, IRF7, ITGAV, ITIH2, LEMD3, MAU2, PPP3CA, SERPINH1, SKI, SYNJ1, TADA3, TENT5C, TRIM63

Column: NIHMS1554664-supplement-Sup_DataSet_4.xlsx-GO_PD_AB-Unnamed_197
Genes (20): ADCY1, BBIP1, CXCL9, DSCAM, GRIN1, LAMP1, PHF10, PINK1, PKP3, PSPN, PTEN, RB1, RNF166, RNF169, RPP30, SMAD2, SPINT4, SPOCK1, SSU72, SYT15

Column: NIHMS1554664-supplement-Sup_DataSet_4.xlsx-GO_PD_AB-Unnamed_198
Genes (20): CAST, ERBB4, FBXW5, GAP43, GFRA4, ITGB7, JUND, LRRK2, NDUFS2, NOS3, PDE9A, PPP1R1C, PRKCB, SLC26A6, TAF5, TSSK4, UBE2G2, UQCC3, USP19, YES1

Column: NIHMS1554664-supplement-Sup_DataSet_4.xlsx-GO_PD_AB-Unnamed_199
Genes (19): AP2A1, BRSK2, CCR5, CDK5, CIDEA, CRIM1, ESR2, ITGAX, NRBP2, PCLAF, PDCD11, SH3RF1, TADA2B, TAF4, TAS2R46, TBC1D20, TECPR1, TH, UBE2Z

Column: NIHMS1554664-supplement-Sup_DataSet_4.xlsx-GO_PD_AB-Unnamed_200
Genes (19): ANXA6, CPNE1, DCTN2, EID2, GATA5, GSX2, GTF2A2, MBD6, MBIP, MCF2L, NAPEPLD, NFIL3, PPARA, RCE1, SLC16A3, TUT1, UBE2J2, UBR1, USP25

Column: NIHMS1554664-supplement-Sup_DataSet_4.xlsx-GO_PD_AB-Unnamed_201
Genes (20): AMFR, CABP4, CBS, CD109, CDT1, CHMP2A, CRTC3, INTS4, ITIH2, METTL3, OXTR, PLCD3, PLEKHG3, SCAMP5, SOX11, TAS2R43, TNFRSF11A, TOMM20, USP7, VAMP2

Column: NIHMS1554664-supplement-Sup_DataSet_4.xlsx-GO_PD_AB-Unnamed_202
Genes (19): ALPL, CDK5R1, CPTP, EXT1, FAM89B, FGD3, GPR176, GRB7, HDGFL2, INPP5F, KLHL40, NLRC5, SECISBP2, SPOCK1, SQSTM1, TRIM28, TRPT1, UBE2J2, VCPIP1

Column: NIHMS1554664-supplement-Sup_DataSet_4.xlsx-GO_PD_AB-Unnamed_203
Genes (19): ASB16, BASP1, BPNT1, BTRC, C2CD4D, CAST, CSF1R, CTNNB1, DHX37, DNMT1, JUN, LRRK2, MYOCD, RAB3IP, SLC48A1, TIMP4, TRAF6, VAV1, ZER1

Column: NIHMS1554664-supplement-Sup_DataSet_4.xlsx-GO_PD_AB-Unnamed_204
Genes (19): AKAP9, ARRB2, DAND5, DUSP19, EPHB3, FHIT, GRIN1, H3-4, MED27, NFATC1, PSMD2, SGPL1, SH3RF2, SRFBP1, TICAM2, TRPM2, UBA52, UBXN1, WFDC8

Column: NIHMS1554664-supplement-Sup_DataSet_4.xlsx-GO_PD_AB-Unnamed_205
Genes (19): APP, CARD14, CCAR2, CD109, CDC42EP1, CDH5, CPTP, JAK1, KCNA2, PLCB1, QTRT2, RARA, RBPJ, SGPP2, SMAD2, SVIP, TEF, TWF2, UBE2Q1

Column: NIHMS1554664-supplement-Sup_DataSet_4.xlsx-GO_PD_AB-Unnamed_206
Genes (18): ALPP, AXL, BMI1, CPAMD8, DOCK4, EIF3F, FBXL13, NLRP12, PDE6D, PENK, PLEKHM1, RPP38, RRP8, SLC17A8, SMC6, STYX, TNFRSF11A, TSKU

Column: NIHMS1554664-supplement-Sup_DataSet_4.xlsx-GO_PD_AB-Unnamed_207
Genes (19): ALPG, CAV3, CSTB, DDX4, DOC2B, FBXO27, FZD5, GPR32, ING5, MTNR1A, MTOR, NRXN1, RAN, RUVBL1, SERGEF, SIK1, SLC8A1, TIMP4, TLR9

Column: NIHMS1554664-supplement-Sup_DataSet_4.xlsx-GO_PD_AB-Unnamed_208
Genes (18): ALPI, ANKRD17, APP, ATP1B1, DGKI, EXOC3, KLHL10, LCN1, LRIG2, PELO, POLR3D, PYHIN1, SCN5A, SHMT1, SOX14, TICAM2, USP6, ZNF703

Column: NIHMS1554664-supplement-Sup_DataSet_4.xlsx-GO_PD_AB-Unnamed_209
Genes (18): AKT1, ASB16, ATF5, ATP1A1, CABP1, CHMP4A, CLDN5, CNTN2, GTF2E1, RAD23A, SHC2, STAT3, TH, UBE2J1, UBXN1, UBXN7, WBP2, XCL1

Column: NIHMS1554664-supplement-Sup_DataSet_4.xlsx-GO_PD_AB-Unnamed_210
Genes (18): ADORA1, ALDH1A3, ANKRA2, ASZ1, ATF5, CHRM2, H3-3B, INS, ITIH3, MED11, NLRP12, PLIN5, SH3BP4, SIN3A, SKI, XCL2, YOD1, ZFP36L1

Column: NIHMS1554664-supplement-Sup_DataSet_4.xlsx-GO_PD_AB-Unnamed_211
Genes (18): CAMK2N1, CARM1, CCNF, CPTP, ECM1, GRIK2, NASP, NCK1, PENK, PGA5, POU3F2, PPM1L, PROKR1, SIAH2, SIN3A, TSEN2, WWOX, XPO7

Column: NIHMS1554664-supplement-Sup_DataSet_4.xlsx-GO_PD_AB-Unnamed_212
Genes (17): AFDN, APOA2, BCL9L, BRD3, CHMP4A, DRD1, GH1, KMT5C, NLGN1, PEX14, PTPN13, S100A8, SHMT2, SLFN13, SYVN1, TRAK1, YWHAZ

Column: NIHMS1554664-supplement-Sup_DataSet_4.xlsx-GO_PD_AB-Unnamed_213
Genes (17): ADRA2C, BCL10, COL6A3, FZD6, GTF3C6, INS, NPAS2, NRG3, PAK4, PDE2A, PPM1K, PWWP2A, S100A7, SLF1, USP18, WFDC8, ZYG11B

Column: NIHMS1554664-supplement-Sup_DataSet_4.xlsx-GO_PD_AB-Unnamed_214
Genes (17): CCAR2, CDK1, DPF2, HP, KISS1, LYST, MTMR14, NIFK, PCDH9, PRKN, RTN4RL1, SERPINI1, SKOR1, TRIM58, VCP, XCL1, YIPF2

Column: NIHMS1554664-supplement-Sup_DataSet_4.xlsx-GO_PD_AB-Unnamed_215
Genes (16): ARHGEF16, CCR1, CHD7, CIB1, DFFA, FSHR, HDAC2, IFI16, ITGA9, MEN1, MOAP1, NF2, PSMD13, RPUSD3, S100A8, TRIM17

Column: NIHMS1554664-supplement-Sup_DataSet_4.xlsx-GO_PD_AB-Unnamed_216
Genes (16): ABTB2, CAVIN3, CDC25A, CPAMD8, DEDD, DMWD, EPS8L1, FABP1, INPP5J, LOXL2, RPS27A, RTN4RL2, SLIT2, SRC, ZNF274, ZSWIM2

Column: NIHMS1554664-supplement-Sup_DataSet_4.xlsx-GO_PD_AB-Unnamed_217
Genes (16): CELF3, CKB, CSTB, DUSP7, FANCD2, FBXO41, HAS2, HDAC3, MBD2, PIK3R1, RAB11FIP4, ROR1, RYBP, SLIT1, TRIM33, USP7

Column: NIHMS1554664-supplement-Sup_DataSet_4.xlsx-GO_PD_AB-Unnamed_218
Genes (15): ADAMTSL2, BAG5, CXCL14, EPHA5, HDAC3, JMJD1C, LCN1, MCRS1, MYCN, PPM1M, PTCH1, SECISBP2, SPINK1, TBC1D5, WDR4

Column: NIHMS1554664-supplement-Sup_DataSet_4.xlsx-GO_PD_AB-Unnamed_219
Genes (16): CCT2, CEBPB, FBH1, H2AX, MAPT, NFKBIE, PI16, PLA2G7, PPP1R35, PTEN, RBSN, RNF149, RRP1B, SMURF1, TRRAP, UBLCP1

Column: NIHMS1554664-supplement-Sup_DataSet_4.xlsx-GO_PD_AB-Unnamed_220
Genes (16): ARIH1, ATOH1, CA3, DCST1, DOK2, KIF3A, LRRK2, MTDH, PHC2, PRL, PRPSAP1, PSMD12, PTTG1, RRP1, SHTN1, SKOR2

Column: NIHMS1554664-supplement-Sup_DataSet_4.xlsx-GO_PD_AB-Unnamed_221
Genes (16): ADAR, CDK4, CDKN2A, CUL5, DIAPH1, ERC2, HINFP, ID4, ITGB1, ITIH3, KBTBD8, MDM4, PDP1, RELN, SHH, UBA52

Column: NIHMS1554664-supplement-Sup_DataSet_4.xlsx-GO_PD_AB-Unnamed_222
Genes (16): CAMK2N1, CDK5, EXOC4, FBP1, HEY2, MBD5, MC4R, PAX5, PEG10, PPP1CA, RCHY1, SENP3, TADA2B, TCF7L2, TIRAP, TRPV2

Column: NIHMS1554664-supplement-Sup_DataSet_4.xlsx-GO_PD_AB-Unnamed_223
Genes (16): DHX9, DTX3L, FAT4, INPPL1, LEFTY1, LLGL1, LRRK2, LRRTM1, PPRC1, PRDX3, PSMB10, RELA, RPL26, SMAD3, STAT5B, VEGFC

Column: NIHMS1554664-supplement-Sup_DataSet_4.xlsx-GO_PD_AB-Unnamed_224
Genes (15): AKTIP, APPL2, DUSP19, NF1, PIP4P1, POLR3K, RAF1, RBM4B, RNF168, RPS3, SERPINA12, SLC7A11, SMARCC1, STMN3, UBA52

Column: NIHMS1554664-supplement-Sup_DataSet_4.xlsx-GO_PD_AB-Unnamed_225
Genes (14): ACTL6A, ARFIP2, CBX2, COMMD7, FBXW12, FER, HES5, MYO5A, OTUB1, PARS2, PSMB11, RBM4, SMPD1, SPINT1

Column: NIHMS1554664-supplement-Sup_DataSet_4.xlsx-GO_PD_AB-Unnamed_226
Genes (15): ANAPC10, AXIN2, BAG5, COL6A3, CTNND1, HMGA2, LEMD3, LEP, LPAR1, PLD4, PTPRO, SAP130, TBC1D14, TYW3, USP17L2

Column: NIHMS1554664-supplement-Sup_DataSet_4.xlsx-GO_PD_AB-Unnamed_227
Genes (15): ARID5B, CALM1, DLG4, EPS8, EXO1, HDHD2, HENMT1, KLF4, MED30, NR1D2, RAG1, SERPINI1, SZT2, UBE2V2, USP17L15

Column: NIHMS1554664-supplement-Sup_DataSet_4.xlsx-GO_PD_AB-Unnamed_228
Genes (15): ADAM8, CTBP2, DSCC1, FZD4, GABARAP, MARCHF8, MTSS2, NT5DC2, POU3F3, SERPINB7, TIRAP, TYW5, UCN, UNC13B, USP17L10

Column: NIHMS1554664-supplement-Sup_DataSet_4.xlsx-GO_PD_AB-Unnamed_229
Genes (14): A2ML1, ADAM17, ADGRG1, BDKRB2, DTX3L, GPR149, IL18, KBTBD6, LRIG2, MYC, NXT1, RAG2, RPRD2, STX8

Column: NIHMS1554664-supplement-Sup_DataSet_4.xlsx-GO_PD_AB-Unnamed_230
Genes (14): ANG, APTX, BTRC, CAMK2N2, CCDC85C, CCL28, CDK5R1, CENPS, CHRM1, PA2G4, RIN2, RPP14, SERPINB12, UBC

Column: NIHMS1554664-supplement-Sup_DataSet_4.xlsx-GO_PD_AB-Unnamed_231
Genes (14): ANXA5, ARIH1, FER, IRF4, MAP1A, MERTK, NANP, PLXNA4, PROP1, PTPRA, RNF34, TWF2, TYMS, WDR43

Column: NIHMS1554664-supplement-Sup_DataSet_4.xlsx-GO_PD_AB-Unnamed_232
Genes (14): ABCE1, AQP1, ARHGEF11, ARRB1, ELP6, GPR37, KCNA2, MCOLN2, NLRP7, PCDHGB1, PFKFB3, POU4F2, RNF187, SMAD2

Column: NIHMS1554664-supplement-Sup_DataSet_4.xlsx-GO_PD_AB-Unnamed_233
Genes (13): ADAM8, KLHL30, NHLH2, POLE, PPM1D, SHANK3, SINHCAF, SPINK1, SPINT2, THY1, USP19, XPO4, ZC3H12A

Column: NIHMS1554664-supplement-Sup_DataSet_4.xlsx-GO_PD_AB-Unnamed_234
Genes (12): CASP3, GPR15, JUN, KL, PDE7B, POLR2H, RELA, RNF181, SALL3, SAV1, SERPINF2, SMARCC2

Column: NIHMS1554664-supplement-Sup_DataSet_4.xlsx-GO_PD_AB-Unnamed_235
Genes (12): AIMP1, ANGPT1, IMPDH2, IPO8, PBK, PI16, POU4F1, PTEN, RB1, TMEM129, TRIB1, ZNF354B

Column: NIHMS1554664-supplement-Sup_DataSet_4.xlsx-GO_PD_AB-Unnamed_236
Genes (12): FEM1B, FZD4, ICE1, JMY, MIA3, PER1, PPP1CA, PTTG1, SBF2, SUZ12, TCF12, WFDC13

Column: NIHMS1554664-supplement-Sup_DataSet_4.xlsx-GO_PD_AB-Unnamed_237
Genes (12): ADGRF1, BAHD1, CXADR, GLMN, H1-8, HES7, LMTK2, LSM6, NSMCE1, SMPDL3A, VAV3, WFDC12

Column: NIHMS1554664-supplement-Sup_DataSet_4.xlsx-GO_PD_AB-Unnamed_238
Genes (12): CEBPG, EGR3, PER1, PPP1R3B, PRDX3, RABGEF1, ROCK2, SKIC8, TENT2, TM4SF20, UBE2C, UBE2E3

Column: NIHMS1554664-supplement-Sup_DataSet_4.xlsx-GO_PD_AB-Unnamed_239
Genes (12): ATOH7, COL4A3, GATA2, IL2RA, JAM2, OTULIN, PTPRM, TRAF6, TSC1, UBE2E1, USP3, UTP15

Column: NIHMS1554664-supplement-Sup_DataSet_4.xlsx-GO_PD_AB-Unnamed_240
Genes (12): CNP, DOCK2, EFNA1, LONRF2, PML, POLR2A, PPP1R36, RPS14, SLC16A1, SMAD2, TH, WNT3A

Column: NIHMS1554664-supplement-Sup_DataSet_4.xlsx-GO_PD_AB-Unnamed_241
Genes (12): GLYR1, INTS1, NEUROG1, NRIP1, PDGFRA, PHOSPHO1, PPARGC1B, RNF34, SERPINA12, SERPINA9, SLC7A7, UBE2O

Column: NIHMS1554664-supplement-Sup_DataSet_4.xlsx-GO_PD_AB-Unnamed_242
Genes (12): ANAPC2, CXCL13, GPR157, KBTBD2, KLB, NCOR1, NODAL, PHAX, PPM1E, SERPINA6, SPRED1, TNRC18

Column: NIHMS1554664-supplement-Sup_DataSet_4.xlsx-GO_PD_AB-Unnamed_243
Genes (12): BICDL1, BOK, CTDSP2, INTS8, LRP8, MMP14, MYOCD, NKX2-5, OXTR, PPP1R14D, SPSB1, USP47

Column: NIHMS1554664-supplement-Sup_DataSet_4.xlsx-GO_PD_AB-Unnamed_244
Genes (12): ADIPOQ, BCAS3, CST5, FBXW10, FZD1, FZD8, KIT, METTL2B, MICAL1, PTPN2, RUVBL2, SPINT1

Column: NIHMS1554664-supplement-Sup_DataSet_4.xlsx-GO_PD_AB-Unnamed_245
Genes (11): CST2, H3C13, KIT, LRTM2, PPP2R2D, QNG1, RAB11FIP5, SS18, UBE2U, UTS2R, ZNF738

Column: NIHMS1554664-supplement-Sup_DataSet_4.xlsx-GO_PD_AB-Unnamed_246
Genes (12): CST1, CTDNEP1, ESCO1, F11R, JUN, MTA1, NELFA, NOL6, PINK1, RNF26, SERPINB7, TMEM127

Column: NIHMS1554664-supplement-Sup_DataSet_4.xlsx-GO_PD_AB-Unnamed_247
Genes (12): A2ML1, ARHGEF4, ARL6IP1, BTBD9, FCER1G, GDPD4, HSF1, ITGB2, PELP1, RNF213, TRMT10B, UBE2N

Column: NIHMS1554664-supplement-Sup_DataSet_4.xlsx-GO_PD_AB-Unnamed_248
Genes (12): ABR, KLHL11, NUPR2, PELI3, PRMT2, PTPN11, RPUSD4, SERPINB12, SERPINB9, SLIT3, TBC1D4, TP53

Column: NIHMS1554664-supplement-Sup_DataSet_4.xlsx-GO_PD_AB-Unnamed_249
Genes (12): AIRE, CBX8, CRTC2, ELFN2, KCND2, L3MBTL1, MSL2, PER1, PLD6, RCBTB2, RNF34, SNAPC4

Column: NIHMS1554664-supplement-Sup_DataSet_4.xlsx-GO_PD_AB-Unnamed_250
Genes (12): CALR, DDX21, ENPP7, ITGB2, KCTD13, RAPGEF5, ROBO2, SCG5, SIRT7, SMAD4, TONSL, TRIAP1

Column: NIHMS1554664-supplement-Sup_DataSet_4.xlsx-GO_PD_AB-Unnamed_251
Genes (12): BMS1, DUS2, FBXW8, H3-5, JAML, LRRC14, MAEL, NPY2R, OPRPN, PLCB1, RAC1, YOD1

Column: NIHMS1554664-supplement-Sup_DataSet_4.xlsx-GO_PD_AB-Unnamed_252
Genes (12): ANP32E, CXCR5, FOXH1, METTL3, NLRP7, NOC2L, PLCXD3, RALGPS1, RPS7, SP1, UBE2C, ZNF746

Column: NIHMS1554664-supplement-Sup_DataSet_4.xlsx-GO_PD_AB-Unnamed_253
Genes (12): ARHGEF39, LCK, POGZ, POLR2A, PPP1CC, PPP1R14A, PRNP, RAG2, SHC1, SUPT5H, TAF6L, TRUB1

Column: NIHMS1554664-supplement-Sup_DataSet_4.xlsx-GO_PD_AB-Unnamed_254
Genes (12): ASB18, DENND4C, GATAD2B, IL6R, NCOR2, PP2D1, PPARA, RPS6KA4, RPUSD2, SPINT2, TRAF6, USP19

Column: NIHMS1554664-supplement-Sup_DataSet_4.xlsx-GO_PD_AB-Unnamed_255
Genes (12): CCR5, CST9, FRS3, HDAC2, LRP5, NPLOC4, PTP4A2, SERPINF2, TRMT61A, UBE2O, ZC3H8, ZP3

Column: NIHMS1554664-supplement-Sup_DataSet_4.xlsx-GO_PD_AB-Unnamed_256
Genes (12): ANAPC2, ANGPTL4, CENPC, CHEK2, CLDN4, ITGA5, NOLC1, PGP, PLPP3, SMARCC1, SYTL2, TCF4

Column: NIHMS1554664-supplement-Sup_DataSet_4.xlsx-GO_PD_AB-Unnamed_257
Genes (12): BTBD9, CXCL16, DIS3L, GFI1, HEXIM2, KBTBD11, MCMBP, NCOR2, PLK2, PTP4A3, SORL1, TNFRSF10D

Column: NIHMS1554664-supplement-Sup_DataSet_4.xlsx-GO_PD_AB-Unnamed_258
Genes (12): HDAC2, HDDC3, HES5, ITPKA, MARS1, NLRP3, RNF152, SCN5A, SDC3, SHPRH, TNFRSF10C, WFDC13

Column: NIHMS1554664-supplement-Sup_DataSet_4.xlsx-GO_PD_AB-Unnamed_259
Genes (12): ACTG1, ADA, CDCA5, DDR2, DUSP8, NCOA6, POP5, SPTBN5, TRIM72, VCAM1, WFDC12, WFIKKN2

Column: NIHMS1554664-supplement-Sup_DataSet_4.xlsx-GO_PD_AB-Unnamed_260
Genes (12): ARIH2, CHMP7, FCAMR, LDB1, NEUROD1, PDE4B, PKIG, RABGGTB, SRC, TSR1, UBE2F, WFDC5

Column: NIHMS1554664-supplement-Sup_DataSet_4.xlsx-GO_PD_AB-Unnamed_261
Genes (11): CHRM5, COL4A3, CST6, GFPT1, PLCE1, POLR2G, PRMT6, S100A9, STING1, UBE2N, UHRF2

Column: NIHMS1554664-supplement-Sup_DataSet_4.xlsx-GO_PD_AB-Unnamed_262
Genes (11): ABI2, CDKN2A, GPS1, INPP5J, MBD5, NTRK1, RNF186, RPSA, S100A12, SFN, UBE2G2

Column: NIHMS1554664-supplement-Sup_DataSet_4.xlsx-GO_PD_AB-Unnamed_263
Genes (12): A2M, BTBD6, CXCR1, E2F4, KLHDC7A, LCMT2, NACC2, NOTUM, RASGEF1B, RNF25, YWHAG, ZNF830

Column: NIHMS1554664-supplement-Sup_DataSet_4.xlsx-GO_PD_AB-Unnamed_264
Genes (12): ADORA1, CIPC, DUS1L, FGF5, KLHL28, NAP1L4, PDE6G, SERPINA9, STK36, TCF7L2, UBOX5, UMODL1

Column: NIHMS1554664-supplement-Sup_DataSet_4.xlsx-GO_PD_AB-Unnamed_265
Genes (12): ELP5, FAF1, FGF2, HMGN1, IL17RC, PDE2A, PRKCI, SERPINA6, SPINK6, TAF5, TOP1, ZNRF2

Column: NIHMS1554664-supplement-Sup_DataSet_4.xlsx-GO_PD_AB-Unnamed_266
Genes (12): AIM2, CEP295NL, CNOT12, CXCL3, DUSP28, EGF, GMNC, PRKN, RNF135, RORB, SLN, SMAD1

Column: NIHMS1554664-supplement-Sup_DataSet_4.xlsx-GO_PD_AB-Unnamed_267
Genes (12): CST5, CXCL5, DUSP29, F2, FGD4, MTA2, NKX6-1, PA2G4, RACK1, SIAH2, SKOR2, UBE2L3

Column: NIHMS1554664-supplement-Sup_DataSet_4.xlsx-GO_PD_AB-Unnamed_268
Genes (12): ATP6V0C, CST2, INCENP, NMS, PAK2, PEX5, PPBP, PTPRT, TRMT61B, UBE2E2, ZC3H12A, ZGLP1

Column: NIHMS1554664-supplement-Sup_DataSet_4.xlsx-GO_PD_AB-Unnamed_269
Genes (12): CHEK1, CST1, DIAPH3, EBF2, EXOSC1, GAS1, HEYL, KBTBD3, LGR4, PF4, PTPN1, UBE2H

Column: NIHMS1554664-supplement-Sup_DataSet_4.xlsx-GO_PD_AB-Unnamed_270
Genes (12): CHD7, CXCL1, GRTP1, HAND2, HMGA2, PGAP1, PPP1CB, SERPINB9, STPG4, TTC3, USP7, YOD1

Column: NIHMS1554664-supplement-Sup_DataSet_4.xlsx-GO_PD_AB-Unnamed_271
Genes (12): CCR1, CENPS-CORT, CSNK1E, ENPP1, FGF7, RSL1D1, SHH, SIAH2, SOCS6, SUMO2, THRB, ZNRF3

Column: NIHMS1554664-supplement-Sup_DataSet_4.xlsx-GO_PD_AB-Unnamed_272
Genes (11): AIMP1, CLN8, EXOSC10, FBXL7, FER, FHIT, FZD6, IQGAP1, MYH6, NPS, PKIA

Column: NIHMS1554664-supplement-Sup_DataSet_4.xlsx-GO_PD_AB-Unnamed_273
Genes (11): DRC4, ITGA2, MPHOSPH8, MRM3, NCAPD3, PLCG2, PRKDC, SOCS5, SYK, UBE2F, WFDC10B

Column: NIHMS1554664-supplement-Sup_DataSet_4.xlsx-GO_PD_AB-Unnamed_274
Genes (10): ARRDC1, F2RL1, GAS6, MAGEL2, POU4F1, QARS1, SGSM2, STYX, TAF3, UBE2L3

Column: NIHMS1554664-supplement-Sup_DataSet_4.xlsx-GO_PD_AB-Unnamed_275
Genes (10): ARHGDIA, COL1A2, FAN1, ISG20, LRRC15, PCBP2, PRDX3, PROS1, SUV39H2, TRIM69

Column: NIHMS1554664-supplement-Sup_DataSet_4.xlsx-GO_PD_AB-Unnamed_276
Genes (10): BTRC, CLP1, ERBB2, INPP5F, KLHDC8B, RAD17, SRC, SYK, TRIB1, UBE2G2

Column: NIHMS1554664-supplement-Sup_DataSet_4.xlsx-GO_PD_AB-Unnamed_277
Genes (10): CCIN, CST9, PRKCB, RELA, RET, SERPINA11, SMARCA5, STYXL2, VAV1, ZNF675

Column: NIHMS1554664-supplement-Sup_DataSet_4.xlsx-GO_PD_AB-Unnamed_278
Genes (10): AHCTF1, INPP5B, JAM3, KLHL32, MAP1LC3C, PPP1R14B, SOD1, TERF2IP, TRMT112, USP7

Column: NIHMS1554664-supplement-Sup_DataSet_4.xlsx-GO_PD_AB-Unnamed_279
Genes (9): EVI5L, GREM1, INO80C, NABP1, PTPN20, SERPINA5, UBE2H, UBE2J1, WFIKKN2

Column: NIHMS1554664-supplement-Sup_DataSet_4.xlsx-GO_PD_AB-Unnamed_280
Genes (10): ARHGEF19, CD300A, CLN3, GABPA, PDE7A, PODN, SMAD3, SMG5, TOPAZ1, ZFP91

Column: NIHMS1554664-supplement-Sup_DataSet_4.xlsx-GO_PD_AB-Unnamed_281
Genes (10): ASB14, EME1, GLMN, LRRK2, NHLRC1, NOD2, NT5M, SLC3A2, SYTL1, TDRD12

Column: NIHMS1554664-supplement-Sup_DataSet_4.xlsx-GO_PD_AB-Unnamed_282
Genes (10): FADD, FHIT, KBTBD12, PEDS1, PLPP6, RHEBL1, RNF20, STRIP1, TRMT10C, WFDC5

Column: NIHMS1554664-supplement-Sup_DataSet_4.xlsx-GO_PD_AB-Unnamed_283
Genes (10): CX3CR1, KLHL17, NFKBID, RGL1, SACM1L, SFR1, SH3BP5L, SNAPC5, SPOCK3, UBE2V1

Column: NIHMS1554664-supplement-Sup_DataSet_4.xlsx-GO_PD_AB-Unnamed_284
Genes (10): CST6, IL12A, KAT6B, LYN, PPP1CB, RNF222, SERPINA3, SMAD2, STXBP5L, TRAPPC9

Column: NIHMS1554664-supplement-Sup_DataSet_4.xlsx-GO_PD_AB-Unnamed_285
Genes (9): APPL1, CD55, CTNNB1, INPP5D, PPM1N, PUS1, SFN, SIAH1, TBCK

Column: NIHMS1554664-supplement-Sup_DataSet_4.xlsx-GO_PD_AB-Unnamed_286
Genes (10): A2M, CAMK2D, CAVIN1, CREB3L1, CX3CR1, LGALS9, MC1R, MDP1, MRTFA, TRIM33

Column: NIHMS1554664-supplement-Sup_DataSet_4.xlsx-GO_PD_AB-Unnamed_287
Genes (9): DALRD3, IQGAP2, LGALS9, LRRTM4, PELI1, PPP3R1, ROR2, SPINK14, USF1

Column: NIHMS1554664-supplement-Sup_DataSet_4.xlsx-GO_PD_AB-Unnamed_288
Genes (8): FBXL22, GCSAML, NPM2, NSUN3, PPP2R2A, SMCR8, SRC, WNT10B

Column: NIHMS1554664-supplement-Sup_DataSet_4.xlsx-GO_PD_AB-Unnamed_289
Genes (9): CXCL10, GFRA3, PINK1, PPP1R3E, PYDC1, RPP25, SERPINA1, TOPORS, UMODL1

Column: NIHMS1554664-supplement-Sup_DataSet_4.xlsx-GO_PD_AB-Unnamed_290
Genes (9): CCAR2, CXCL11, DAAM2, MARCHF5, PLCXD2, RRS1, SERPINB2, SPINK6, UBB

Column: NIHMS1554664-supplement-Sup_DataSet_4.xlsx-GO_PD_AB-Unnamed_291
Genes (9): CEP295NL, FGD2, FOS, GEMIN4, MIS18A, P2RY12, PGAM5, SERPINB13, WWP2

Column: NIHMS1554664-supplement-Sup_DataSet_4.xlsx-GO_PD_AB-Unnamed_292
Genes (9): CHAF1B, CR1L, KLHL9, NEDD8-MDP1, PLA2G1B, PLD6, SOCS4, TIAM2, UMOD

Column: NIHMS1554664-supplement-Sup_DataSet_4.xlsx-GO_PD_AB-Unnamed_293
Genes (8): CYTL1, EGFR, HLCS, OAZ2, PRKRA, PTAFR, SMURF1, SVIP

Column: NIHMS1554664-supplement-Sup_DataSet_4.xlsx-GO_PD_AB-Unnamed_294
Genes (8): CXCL8, DENND2A, DFFA, LTN1, NPM1, PKHD1, POLR2A, STYX

Column: NIHMS1554664-supplement-Sup_DataSet_4.xlsx-GO_PD_AB-Unnamed_295
Genes (8): ALK, C9orf72, LPA, MRPS11, PJA2, PPP1R27, RRP1B, SDC2

Column: NIHMS1554664-supplement-Sup_DataSet_4.xlsx-GO_PD_AB-Unnamed_296
Genes (8): ANXA2, FOXH1, GPR183, LRIG2, SHC3, TDRKH, TRIM8, ZYG11A

Column: NIHMS1554664-supplement-Sup_DataSet_4.xlsx-GO_PD_AB-Unnamed_297
Genes (8): LRWD1, NEUROD2, TRIM71, TSEN54, UBE2J1, USP6NL, VPREB1, WFDC10B

Column: NIHMS1554664-supplement-Sup_DataSet_4.xlsx-GO_PD_AB-Unnamed_298
Genes (8): CAMK2G, CR1, DVL3, GAS6, ITGAM, PTEN, RNF208, YBEY

Column: NIHMS1554664-supplement-Sup_DataSet_4.xlsx-GO_PD_AB-Unnamed_299
Genes (8): CARD16, GYPA, PAK1, PPP1R2, PRNP, RPS17, TRIM59, ZNF385A

Column: NIHMS1554664-supplement-Sup_DataSet_4.xlsx-GO_PD_AB-Unnamed_300
Genes (7): BTBD18, LRRC19, MALT1, NCAM1, PLA2G1B, RPL35A, SPINK9

Column: NIHMS1554664-supplement-Sup_DataSet_4.xlsx-GO_PD_AB-Unnamed_301
Genes (8): ASB14, CDC42EP2, CEACAM3, MYD88, PROS1, SERPINB4, TAL1, UTP11

Column: NIHMS1554664-supplement-Sup_DataSet_4.xlsx-GO_PD_AB-Unnamed_302
Genes (8): DOCK1, KLHL41, PDGFD, RBBP4, RELA, SERPINB5, SOCS3, TYW2

Column: NIHMS1554664-supplement-Sup_DataSet_4.xlsx-GO_PD_AB-Unnamed_303
Genes (8): CAPN2, CIB1, COMMD1, PEDS1, PIH1D2, S1PR1, SPINK13, TBL3

Column: NIHMS1554664-supplement-Sup_DataSet_4.xlsx-GO_PD_AB-Unnamed_304
Genes (8): COL28A1, FLRT2, FPR2, H3-3A, NOC4L, RILPL2, TRIB1, UBE2V1

Column: NIHMS1554664-supplement-Sup_DataSet_4.xlsx-GO_PD_AB-Unnamed_305
Genes (8): BRF1, EPS8, FNIP1, FPR1, GP1BA, JUP, NAIP, SMARCAD1

Column: NIHMS1554664-supplement-Sup_DataSet_4.xlsx-GO_PD_AB-Unnamed_306
Genes (8): BICD1, HMSD, INTS5, JAGN1, MAGEL2, SOCS1, TLR6, YY1AP1

Column: NIHMS1554664-supplement-Sup_DataSet_4.xlsx-GO_PD_AB-Unnamed_307
Genes (7): ABRA, DDX51, GFRA1, PBRM1, PDE6G, PTGER4, USP17L2

Column: NIHMS1554664-supplement-Sup_DataSet_4.xlsx-GO_PD_AB-Unnamed_308
Genes (8): CMKLR1, GAN, H2AZ1, INKA1, PIK3CD, RABGAP1L, SPINK8, TARS3

Column: NIHMS1554664-supplement-Sup_DataSet_4.xlsx-GO_PD_AB-Unnamed_309
Genes (7): BRMS1, C3AR1, GPX1, RASGRP3, RTN4RL1, SP1, WDR82

Column: NIHMS1554664-supplement-Sup_DataSet_4.xlsx-GO_PD_AB-Unnamed_310
Genes (7): AQP1, FARP1, FZD4, HAND2, MRTFB, MYBL1, SCG2

Column: NIHMS1554664-supplement-Sup_DataSet_4.xlsx-GO_PD_AB-Unnamed_311
Genes (7): CCL11, GPAT2, HEXIM1, ICE1, MISO1, RANBP2, SERPINB10

Column: NIHMS1554664-supplement-Sup_DataSet_4.xlsx-GO_PD_AB-Unnamed_312
Genes (7): AZU1, BCDIN3D, NIPBL, RTN4RL2, TNFRSF6B, TRAF6, TRAPPC8

Column: NIHMS1554664-supplement-Sup_DataSet_4.xlsx-GO_PD_AB-Unnamed_313
Genes (7): BSG, CITED2, DDIT3, MAPT, PLEKHG4B, SERPINA11, WFDC6

Column: NIHMS1554664-supplement-Sup_DataSet_4.xlsx-GO_PD_AB-Unnamed_314
Genes (7): ADPRHL1, CHP1, FOSL1, IL16, NAIP, SIRT7, TBXT

Column: NIHMS1554664-supplement-Sup_DataSet_4.xlsx-GO_PD_AB-Unnamed_315
Genes (7): ANGPT1, CCL19, LIN28B, PRKAR1B, PTTG2, RAD21, SPHK1

Column: NIHMS1554664-supplement-Sup_DataSet_4.xlsx-GO_PD_AB-Unnamed_316
Genes (7): CYP7B1, FBLL1, NHLH2, OBSCN, PSIP1, SERPINA5, SERPINE3

Column: NIHMS1554664-supplement-Sup_DataSet_4.xlsx-GO_PD_AB-Unnamed_317
Genes (7): INS, KDM1B, LRRK2, MYD88, PIDD1, RABGEF1, RRP7A

Column: NIHMS1554664-supplement-Sup_DataSet_4.xlsx-GO_PD_AB-Unnamed_318
Genes (6): FGD5, HNRNPK, IARS1, JUN, LRRC66, OLR1

Column: NIHMS1554664-supplement-Sup_DataSet_4.xlsx-GO_PD_AB-Unnamed_319
Genes (7): CARD18, PHOX2A, SAA1, SPOCK3, UBE2N, WHAMM, YRDC

Column: NIHMS1554664-supplement-Sup_DataSet_4.xlsx-GO_PD_AB-Unnamed_320
Genes (6): C1D, NEUROG2, NSMF, SERPINA3, TIAM1, VEGFB

Column: NIHMS1554664-supplement-Sup_DataSet_4.xlsx-GO_PD_AB-Unnamed_321
Genes (6): CTNNBIP1, FGF18, INCA1, RPF2, SALL2, TNFRSF10D

Column: NIHMS1554664-supplement-Sup_DataSet_4.xlsx-GO_PD_AB-Unnamed_322
Genes (6): ANKRD2, MST1, PARP10, PPP1R26, RAB11FIP1, TAF13

Column: NIHMS1554664-supplement-Sup_DataSet_4.xlsx-GO_PD_AB-Unnamed_323
Genes (6): C14orf39, MCM7, MRTFA, NOL8, PDE6D, STAT5B

Column: NIHMS1554664-supplement-Sup_DataSet_4.xlsx-GO_PD_AB-Unnamed_324
Genes (6): CD34, FAM111A, FOXS1, MAK16, NRG1, SPINK14

Column: NIHMS1554664-supplement-Sup_DataSet_4.xlsx-GO_PD_AB-Unnamed_325
Genes (6): ANXA4, FZD2, KIT, PLK1, RPL10A, SELP

Column: NIHMS1554664-supplement-Sup_DataSet_4.xlsx-GO_PD_AB-Unnamed_326
Genes (6): DGKI, GCSAM, GMFB, HCLS1, MTOR, STAT6

Column: NIHMS1554664-supplement-Sup_DataSet_4.xlsx-GO_PD_AB-Unnamed_327
Genes (6): BRAF, CMKLR1, NPM1, SERPINA1, SMAD3, TYW1

Column: NIHMS1554664-supplement-Sup_DataSet_4.xlsx-GO_PD_AB-Unnamed_328
Genes (5): CDC42SE1, FMNL2, GATAD2A, LEP, RNF41

Column: NIHMS1554664-supplement-Sup_DataSet_4.xlsx-GO_PD_AB-Unnamed_329
Genes (6): CHAF1A, NEUROG1, NRG2, SERPINB2, TRIM71, YES1

Column: NIHMS1554664-supplement-Sup_DataSet_4.xlsx-GO_PD_AB-Unnamed_330
Genes (6): ADGRG3, CTNNB1, DEFB104A, FGF17, METTL6, SERPINB13

Column: NIHMS1554664-supplement-Sup_DataSet_4.xlsx-GO_PD_AB-Unnamed_331
Genes (6): CAMK1D, DEFB104B, H3-4, INKA2, QTRT1, RAPGEF6

Column: NIHMS1554664-supplement-Sup_DataSet_4.xlsx-GO_PD_AB-Unnamed_332
Genes (6): ABR, ANO6, DDX47, GAS6, HR, STYX

Column: NIHMS1554664-supplement-Sup_DataSet_4.xlsx-GO_PD_AB-Unnamed_333
Genes (6): EXOSC6, IL17RA, KALRN, POLR3D, RIPK4, SPRED2

Column: NIHMS1554664-supplement-Sup_DataSet_4.xlsx-GO_PD_AB-Unnamed_334
Genes (6): BTBD18, GRB2, ING2, PLN, TRAPPC10, TRIM52

Column: NIHMS1554664-supplement-Sup_DataSet_4.xlsx-GO_PD_AB-Unnamed_335
Genes (6): CALR, LPA, RPS28, STAT3, TRAIP, VAV2

Column: NIHMS1554664-supplement-Sup_DataSet_4.xlsx-GO_PD_AB-Unnamed_336
Genes (6): NSUN6, PKN3, PPP1R14C, PRKD1, PTPN11, SIN3A

Column: NIHMS1554664-supplement-Sup_DataSet_4.xlsx-GO_PD_AB-Unnamed_337
Genes (6): FUT7, LRRTM3, PWP2, SPTBN4, STING1, ZEB2

Column: NIHMS1554664-supplement-Sup_DataSet_4.xlsx-GO_PD_AB-Unnamed_338
Genes (6): CIB1, CXCR2, INO80E, MARS2, PHACTR4, SHC1

Column: NIHMS1554664-supplement-Sup_DataSet_4.xlsx-GO_PD_AB-Unnamed_339
Genes (6): CARD16, DFFB, FAF1, FDXACB1, FGFR4, TMEM102

Column: NIHMS1554664-supplement-Sup_DataSet_4.xlsx-GO_PD_AB-Unnamed_340
Genes (6): CCL13, CHD3, DVL3, GATC, RACK1, SIGIRR

Column: NIHMS1554664-supplement-Sup_DataSet_4.xlsx-GO_PD_AB-Unnamed_341
Genes (5): GRIN2C, NFRKB, PLCB1, ROR1, SPINK9

Column: NIHMS1554664-supplement-Sup_DataSet_4.xlsx-GO_PD_AB-Unnamed_342
Genes (5): FMNL3, LCK, LRRC3C, PTCH1, SDR16C5

Column: NIHMS1554664-supplement-Sup_DataSet_4.xlsx-GO_PD_AB-Unnamed_343
Genes (6): GTF2H5, JUNB, SERPINB4, SPNS2, TAMALIN, TNFRSF4

Column: NIHMS1554664-supplement-Sup_DataSet_4.xlsx-GO_PD_AB-Unnamed_344
Genes (5): BICDL2, CAMK1D, CHP1, ESCO2, SERPINB5

Column: NIHMS1554664-supplement-Sup_DataSet_4.xlsx-GO_PD_AB-Unnamed_345
Genes (5): CEP43, ENC1, FGF19, GAS6, USP7

Column: NIHMS1554664-supplement-Sup_DataSet_4.xlsx-GO_PD_AB-Unnamed_346
Genes (5): ARL2, BPTF, CSF1, FANCA, JAK1

Column: NIHMS1554664-supplement-Sup_DataSet_4.xlsx-GO_PD_AB-Unnamed_347
Genes (5): COMMD6, DENND2D, EXOSC10, PROS1, SPINK13

Column: NIHMS1554664-supplement-Sup_DataSet_4.xlsx-GO_PD_AB-Unnamed_348
Genes (5): CDC42EP3, JMJD1C, PDE4B, PPME1, RELN

Column: NIHMS1554664-supplement-Sup_DataSet_4.xlsx-GO_PD_AB-Unnamed_349
Genes (5): COL28A1, IL1RAP, MTBP, PIP5K1C, SPTA1

Column: NIHMS1554664-supplement-Sup_DataSet_4.xlsx-GO_PD_AB-Unnamed_350
Genes (5): BCR, CEBPB, FNIP1, HDAC2, SLMAP

Column: NIHMS1554664-supplement-Sup_DataSet_4.xlsx-GO_PD_AB-Unnamed_351
Genes (5): ARHGEF3, COPS9, HMSD, TNFRSF18, ZNF431

Column: NIHMS1554664-supplement-Sup_DataSet_4.xlsx-GO_PD_AB-Unnamed_352
Genes (5): ANXA4, ELFN1, GCNT1, RANBP3L, RARG

Column: NIHMS1554664-supplement-Sup_DataSet_4.xlsx-GO_PD_AB-Unnamed_353
Genes (5): FPR3, KAT5, PELI1, SPINK8, WDR41

Column: NIHMS1554664-supplement-Sup_DataSet_4.xlsx-GO_PD_AB-Unnamed_354
Genes (5): PINLYP, RELA, RHOBTB3, ZNF675, ZP3

Column: NIHMS1554664-supplement-Sup_DataSet_4.xlsx-GO_PD_AB-Unnamed_355
Genes (5): APOC2, GPR15LG, IL3, IRAK4, SMARCC1

Column: NIHMS1554664-supplement-Sup_DataSet_4.xlsx-GO_PD_AB-Unnamed_356
Genes (5): CBX2, CSF2, DDRGK1, SELL, UGT1A1

Column: NIHMS1554664-supplement-Sup_DataSet_4.xlsx-GO_PD_AB-Unnamed_357
Genes (5): BRMS1, CARD11, CNR2, STXBP5, UGT1A8

Column: NIHMS1554664-supplement-Sup_DataSet_4.xlsx-GO_PD_AB-Unnamed_358
Genes (5): APOD, SERPINB10, SMAD2, SYTL3, WWP2

Column: NIHMS1554664-supplement-Sup_DataSet_4.xlsx-GO_PD_AB-Unnamed_359
Genes (5): MICALL2, NTRK1, PRM1, S100A14, WFDC6
